Paper: PMC11860573
Source: Rummagene, which extracts columns of genes from supplementary tables. Genes are given as human symbols even where the study used another organism, and not in the table's order.

Column: vetsci-12-00095.nxml-Table_5-Gene
Genes (17): IL1RAPL1, ST6GALNAC6, ECRG4, SLAMF1, HSPB9, FN1, KIF4B, HEMK2, CSF3R, SCN4B, ARL10, SHISA4, CLSPN, RAB37, TRPM6, PRC1, TRAIP
